Paper: PMC10907838
Source: Rummagene, which extracts columns of genes from supplementary tables. Genes are given as human symbols even where the study used another organism, and not in the table's order.

Column: mmc1.pdf-100-ATP5F1D
Genes (55): MED25, SIN3B, GDE1, ADM, AGPAT2, PLBD1, SERPINE1, ACTN4, COX7B, SLC47A1, LRPPRC, CPTP, SCAP, INPP5K, PIP5K1C, PITPNM1, PHB2, COX5A, PNPLA2, MRPL4, UNG, CERT1, GOT2, HTRA2, TIMM50, RPS27, UQCRFS1, MRPL34, HGS, CST3, PPBP, MTMR14, TNFSF13B, NDUFS3, MID1IP1, ATP6AP1, SMPD4, UQCRB, PIAS4, STARD3, APRT, ISCU, RUFY1, RPS27L, NCOR1, COX6C, FXN, PDK4, ANXA11, CERS4, PNPLA6, MRPL11, ATP6V0C, RHOT2, CYC1

Column: mmc1.pdf-100-QDPR
Genes (55): UBQLN1, TP53INP2, ABHD3, OGDH, MAP2K2, UBQLN2, NUP50, HELZ2, WIPI1, NARS2, ACAA1, SQSTM1, MGST1, NAT10, SLC25A1, MAP1LC3B, NXT1, ACBD6, CA4, PLPPR2, PRMT5, DGKZ, NDUFB10, PLCD1, RB1CC1, NFKBIA, NUP210, OSBPL5, CD1D, PIK3R6, PLPP6, MAP1LC3A, NCAPH2, RAB1A, SUMF1, PHOSPHO1, ATXN2L, NAAA, PTPMT1, PIGQ, TNFRSF1A, PBX1, GPAA1, HAGH, CYP4F22, CBR3, CARM1, PLD4, FUS, ST3GAL2, PFN1, ATG2A, BAD, RPL31, MED30

Column: mmc1.pdf-100-ST3GAL4
Genes (55): ADPGK, MAP2K7, RPS3A, CCR5, APOBR, PAPSS1, PRNP, POMC, RPL9, ENOPH1, POLR2L, GLRX2, DNAJC30, GALK1, IKBKG, RPL34, GUCY1B1, G0S2, ATP6V1B2, ABCD1, FDXR, PPP1CC, RPL23, PDHX, HINT2, DDX1, PTPN1, GAMT, MMP9, FOXK1, OSGEP, RAF1, NCF1, BCKDK, RPS7, HCCS, HSPA13, ACOT4, MTLN, SCO1, WDR4, SCMH1, SRD5A1, KIF5B, DUT, G3BP2, RPL7, SCD5, NUP107, RELA, PLA2G12A, NIPSNAP2, SNCA, NUP85, PRKD2

Column: mmc1.pdf-100-IMPDH1
Genes (42): INSIG1, HDAC2, PRMT6, PSME3, HEXB, INPPL1, IDH2, HSD17B1, TP53RK, PARP16, TRMT6, BCKDHB, SLC2A1, EEFSEC, TRMT61A, TSEN54, RTN3, HAGHL, CSNK1G2, CLTA, RFK, RPS24, GALC, PGLS, LHPP, ELOVL4, BMAL1, BBC3, ARSA, SLC16A3, QPRT, GRHPR, AXIN1, ELAC2, CTU2, INPP5D, VAPA, PPIF, FADD, NRF1, AKR7A2, UBE2J2

Column: mmc2.xlsx-Sheet1-Table_S10_Differentially_expressed_gene_DEG_lists_for_major_enriched_pathways
Genes (89): NAT10, NUP107, WDR75, INTS1, RPL23, PELP1, NOC2L, POLR2L, SMG9, HNRNPM, CSNK1D, RPS3A, CTU2, EXOSC4, DCPS, TSR3, PPIH, NUP50, SNRNP25, ZC3H12A, OSGEP, WDR4, RSL24D1, GTF3A, DHX37, RPS27L, PSME3, NOL11, NAF1, TSEN54, DDX54, RPS24, NGRN, BOP1, CNOT8, RNPS1, UTP18, SF3A1, EIF4A3, EIF4G1, RPL34, RPL31, AGO3, SNAPC2, NARS2, ZFP36, NUP85, RRS1, NXT1, DUS1L, PRMT5, ZNF622, LSM4, RPS27, SNAPC3, PABPC1, TRAF7, RPL9, SRSF4, EXOSC5, C1QBP, ERCC2, EIF4H, SARNP, WDR18, YARS1, TRIR, SNRPA, RRP7A, TRMT61A, LSM7, ELAC2, SHQ1, FUS, DUS3L, SURF6, SRSF1, RPUSD3, USP39, NUP210, IGF2BP2, RPL7, FBL, RPS7, TRMT6, TP53RK, ELL, PRCC, DDX1

Column: mmc2.xlsx-Sheet1-Unnamed_7
Genes (70): MAP2K7, NOTCH1, ATP6V1B2, CDKN2A, HIF1AN, NUP50, H1-0, RPL31, LMNA, NUP210, DNAJB1, YIF1A, EXOSC4, HSF1, HELZ2, RPL23, FZR1, SIN3B, P4HB, SCO1, ELOC, SRXN1, RPL9, SHC1, RELA, CRTC1, KLHDC3, COX7B, COX5A, CARM1, RPL7, UBXN7, ZBTB17, RPS19BP1, MAP1LC3B, KPTN, SCMH1, PPP1R15A, RPS27, ADD1, RPS27L, AGO3, NUP107, NCOR1, RPS3A, WIPI1, HSPA13, NUP85, SQSTM1, DNAJB6, SERP1, MYDGF, KDM6B, CDKN2D, RPS7, RPS24, RRAGA, ETS1, RPL34, FKBP4, PSME3, DNAJB9, NCF1, ATP6V0C, EXOSC5, CBX8, LRPPRC, UBE2D2, BMAL1, COX6C

Column: mmc2.xlsx-Sheet1-Unnamed_14
Genes (80): RUFY1, INPP5K, PIP5K1C, ACBD6, SRD5A1, APOBR, PITPNM1, HSD17B1, IMPDH1, PIAS4, SMPD4, G0S2, ATP6V0C, PIK3R6, ATP5F1D, PLCD1, ST3GAL4, NAAA, DUT, PARP16, PHOSPHO1, ARSA, ACOT4, PBX1, DGKZ, ABCD1, INSIG1, NDUFS3, SNCA, GUCY1B1, SCAP, DNAJC30, INPPL1, ST3GAL2, POMC, HEXB, PTPMT1, PIGQ, VAPA, QPRT, PLD4, MTMR14, GDE1, MID1IP1, CARM1, STARD3, HELZ2, FDXR, ACAA1, PRKD2, GALC, SIN3B, PPP1CC, PLPP6, CERT1, HINT2, BMAL1, PLA2G12A, MED25, NCOR1, CYP4F22, MED30, SLC25A1, PLPPR2, INPP5D, SCD5, CPTP, CSNK1G2, PLBD1, NDUFB10, GPAA1, CERS4, OSBPL5, ELOVL4, SUMF1, PNPLA2, ABHD3, AGPAT2, PNPLA6, RFK

Column: mmc2.xlsx-Sheet1-Unnamed_21
Genes (91): AXIN1, MTLN, QDPR, GOT2, FUS, NUP85, ATP6AP1, ISCU, POMC, UBQLN2, IKBKG, SQSTM1, GLRX2, MAP1LC3A, PDHX, HCCS, NUP107, SRD5A1, RAB1A, MRPL11, PDK4, SCO1, PRNP, HAGH, OGDH, NDUFS3, ACAA1, IDH2, UQCRFS1, FDXR, HTRA2, NFKBIA, LRPPRC, ATXN2L, POLR2L, MRPL34, NIPSNAP2, RHOT2, NCF1, MMP9, COX6C, MAP2K7, SLC2A1, NXT1, LHPP, TIMM50, BBC3, PPP1CC, CLTA, RB1CC1, COX7B, PRKD2, UQCRB, PHB2, ATP6V0C, HDAC2, TNFRSF1A, MAP2K2, AKR7A2, NRF1, GALK1, NUP50, MAP1LC3B, BAD, ADPGK, ATP5F1D, FXN, RELA, FADD, NUP210, UBQLN1, RAF1, MGST1, PPIF, RTN3, NDUFB10, KIF5B, ANXA11, SNCA, CYC1, COX5A, ATG2A, PGLS, ATP6V1B2, WIPI1, FOXK1, PFN1, DNAJC30, PTPN1, UBE2J2, SLC16A3

Column: mmc2.xlsx-Sheet1-Unnamed_28
Genes (41): CARD9, DDX1, TNFSF13B, BLK, STX4, CD1D, FADD, CD47, SUSD4, MAP3K7, NCF1, SPON2, DNAJB9, SPI1, RIPK2, ARRB2, IRF7, ZC3H12A, PRAM1, NFKBID, PYCARD, CFP, PKN1, BCL10, CCR2, NDFIP1, ARID5A, LAMP1, MAD2L2, RARA, JUNB, DDX60, MZB1, WAS, A2M, FUT7, C1QBP, CYRIB, PHB2, PIK3R6, TICAM1

Column: mmc2.xlsx-Sheet1-Unnamed_35
Genes (25): CTU2, NUP210, DUS3L, TRMT61A, NUP107, TSEN54, YARS1, CCR5, DUS1L, NUP50, POLR2L, NUP85, WDR4, TRMT6, FBL, OSGEP, SCMH1, PRMT5, GOT2, G3BP2, DDX1, NARS2, TP53RK, HSPA13, ELAC2

Column: mmc3.xlsx-Sheet1-Table_S12_Differentially_expressed_genes_DEGs_identified_by_the_gene-metabolite_interaction_network_Figure_4
Genes (25): PLA2G12A, SLC47A1, HGS, SLC25A1, MMP9, AKR7A2, PGLS, CST3, ACTN4, ADM, RPL9, KIF5B, PPIF, MRPL4, SCD5, PPBP, UNG, GOT2, OGDH, TNFSF13B, SERPINE1, PDHX, APRT, QDPR, GAMT
